Gene lists read by software from the paper's tables and supplementary files (Rummagene). Names were converted to human gene symbols, whatever the organism studied; row order is not kept.

Genes (18): KLF4, NRF1, CD36, MRC1, ACOX1, MFN1, AKT1, GAPDH, IRS1, CD163, TFAM, MFN2, IL6, CD68, IL4, IL10, CCL2, CD86
Column: metabolites-13-00014.nxml--Gene_Name
Caption: calculated with the 2−ΔΔCT method [19]. The primers used for qPCR are listed in **Table 1**  Primer sequenceMCP-1PGC-1αACOX1PPARαAKTIRS1PI3KMFN1MFN2DRP1IL-10CD68CPT1αIL-6IL-1βCD206CD86CD163F4/80PPARγRORαKLF4TFAMNRF1IL-4CD36TNF-αGAPDH

Paper: PMC9862084
